Source: Rummagene, which extracts columns of genes from supplementary tables. Genes are given as human symbols even where the study used another organism, and not in the table's order.

Genes (6): POSTN, PI3, SERPINB2, IL10, PHLDA1, CHI3L1
Column: fimmu-10-01051.nxml--Unnamed_0
Caption: When comparing AUC values between the NA group and the AA group (**Table 3**)  Receiver operating characteristic (ROC) curve analyses of the protein expression combining two biomarkers(A) TOTAL NA GROUP COMPARED TO TOTAL AA GROUPCHI3L1IL-10IL-8PI3POSTNPHLDA1SERPINB2(B) SEVERE NA GROUP COMPARED TO SEVERE AA GROUP(C) MODERATE-MILD NA GROUP COMPARED TO MODERATE-MILD AA GROUP(D) SEVERE AA GROUP COMPARED TO MODERATE-MILD AA GROUP

Paper: PMC6521078
